Paper: PMC3608645
Gene lists read by software from the paper's tables and supplementary files (Rummagene). Names were converted to human gene symbols, whatever the organism studied; row order is not kept.

Column: pone.0058419.pdf-2-Unnamed_1
Genes (47): SFN MAOA C2CD4B TSPAN8 TIMP1 CXCR4 CYP3A5 CLDN4 TMOD1 COMP INAVA AIMP1 C4BPA IL15 TIMP2 SPP1 ABCC3 DCN DPP4 NID1 GPX3 IL1R1 HLA-A IGFBP3 PAEP CD36 DHRS3 CD55 LIF PTN ANXA4 ANG FXYD2 WFDC2 UBE2L6 SNX10 GADD45A LAMB3 S100P IGFBP7 TCN1 ANGPTL1 MFAP5 SLC1A1 IL6ST TGM2 GJA1

Column: pone.0058419.pdf-3-Unnamed_1
Genes (16): BCL2A1 B2M THBD CYP2C9 ANXA2 PAPSS2 RARRES1 TMEM252 CTTN FBLN1 ST6GAL1 DKK1 ADRA2A GRAMD1C G0S2 MAP3K5

Column: pone.0058419.pdf-4-Unnamed_1
Genes (48): PDZK1IP1 CXCL12 DNAJC6 AQP3 CEMIP IMPA2 OTUB2 C1S IGFBP5 PROM1 LMOD1 THBS2 APOL1 MFGE8 SOD2 AGR2 TAGLN HAL THBS1 AOX1 NFIL3 C2CD4A PTGER2 CLU CATSPERB VPS13D APOD FGFR2 COL15A1 SLC15A1 TNFAIP2 BTBD3 NUPR1 TIMP3 MT1H EDNRB GDF15 ADGRF1 CXCL14 EFEMP1 CXCL13 PLPP3 HABP2 SLC44A4 ELF3 ACADSB SCGB2A2 TSPO

Column: pone.0058419.pdf-6-Unnamed_1
Genes (12): ANKRD55 KIAA0040 SLC22A5 AHNAK F3 PAX8 TRPM8 DUSP6 MT1E ACTA2 VCAN SLPI

Column: pone.0058419.pdf-8-GeneSymbol
Genes (9): CDA LCP1 ACKR1 GAST ATP2C2 PSD RBP4 TRPC6 ABLIM3

Column: pone.0058419.pdf-9-Unnamed_1
Genes (28): FOXM1 KIF20A CALB2 S100A2 CDC20 S100A7 GALNT12 S100A7A KCNG1 BMP7 PTTG1 PLA1A S100B CENPE TRH EPHB3 EFNA2 GREM2 CENPA S100Z PAQR4 S100A5 CDC45 GJB6 S100G SLC26A4 TACC3 E2F2

Column: pone.0058419.s004.docx-0-Gene_Symbol
Caption: found to have lesser expression during the receptive phase, compared to healthy women ( **Table S1**)  Genes displaying suboptimal endometrial expression during the receptive phase in women who undergo IVF failure. (DOCX)  Click here for additional data file
Genes (12): COMP ADGRF1 ACKR1 GJA1 TSPO IGFBP1 CNN1 FGB MUC16 LCN2 MYH11 ABLIM3
